Paper: PMC9483731
Gene lists read by software from the paper's tables and supplementary files (Rummagene). Names were converted to human gene symbols, whatever the organism studied; row order is not kept.

Column: main.nxml--Unnamed_0
Caption: of MPT, preventing a fraction (±15%) of the MPT content from recrystallizing upon cooling (**Table 3**)  Crystallinity (%) of IM tablets of different formulationsF1F2F3F4F5F6F7
Genes (9): F7, F9, ATP5PF, F2, F8, F5, F3, F10, NMUR1

Column: main.nxml--IM_tablet
Caption: of MPT, preventing a fraction (±15%) of the MPT content from recrystallizing upon cooling (**Table 3**)  Crystallinity (%) of IM tablets of different formulationsF1F2F3F4F5F6F7
Genes (5): ATP5PF, F3, F7, F5, F2
